Gene lists read by software from the paper's tables and supplementary files (Rummagene). Names were converted to human gene symbols, whatever the organism studied; row order is not kept.

Genes (8): CASZ1 NR0B2 RXRB GHRL GCG TG PPP3CA OBP2B
Column: srep29264-s2.xls-Supple_Table_S2-Unnamed_29
Caption: Supplementary Information

Genes (90): FUT8 ADIPOR1 KAT2A IL4R PRDM16 AURKB ALG10 CAMKK2 ADRB3 PDPK1 MTF1 ACOT13 ZNF746 DDOST GNG13 MAPK11 MOGS EMD GUCY2D CRTC1 MEF2D SIRT6 GPR87 CRX MAPK13 CCNT1 NCAM1 GNG7 ACOT11 PDCL ENPP2 MYBBP1A CRTC3 ZBTB17 SHANK3 ALG8 TNFRSF12A MEF2A SERTAD2 HAO1 TAF4B TFCP2L1 ABCC9 EIF4EBP1 TRPV4 ZNF281 ABCC8 ALG5 PDE3B UBD MED30 DAG1 PKNOX1 SAT1 APCS ABCB6 KISS1 RANBP9 SOX17 AMH GUCY2F FCER1A ZMPSTE24 MME NPPB MGAT4C HERC2 CPT1C ALG6 COP1 FAM3B LIN28B AIPL1 KCNJ11 MGAT3 CAMK4 NDN MAPK12 PRKAA2 PLIN5 MGAT5 MBD1 SURF1 OMA1 NNMT ELOVL5 HCAR1 SMAD6 LRP6 MEP1B
Column: srep29264-s2.xls-Supple_Table_S2-Unnamed_34
Caption: Supplementary Information

Genes (13): PDE6G EGFLAM HAGH PROM1 SYP CST3 SIRPA GNB1 PPARGC1A IER3 FBXL5 KIF9 SLC30A1
Column: srep29264-s2.xls-Supple_Table_S2-Unnamed_37
Caption: Supplementary Information

Genes (52): NRL BATF VTN SND1 RGS9BP CD28 FOXA3 NR1D1 AHI1 FES PNPLA2 GTF2IRD1 GNAI2 UPF2 HSD17B4 UBD PAX3 LMNA IL4R ETHE1 EHHADH NR2E3 CARM1 ESRRB SAG HSP90B1 CACNB4 EPB41 RXRG PDCL CLIC4 ZNF385B ATXN7 RS1 ITGAL MAPKAPK3 CPLX2 CRX GNB5 TFEB TP73 RHO SATB2 KMT2D GUCY2D EEF1D SPI1 CPLX1 GUCY2F AGPAT2 FGF23 MITF
Column: srep29264-s2.xls-Supple_Table_S3-Supplemental_Table_S3
Caption: Supplementary Information

Genes (21): GNAT1 ACSL1 SLCO4A1 SLC1A7 MKNK1 TPP1 SLC16A8 TMEM26 PERP AKAP1 EPHX2 HFE TSHZ2 RGS9 EPB41L2 CPLX4 PDE6A CACNB2 AIPL1 ITGA4 RGR
Column: srep29264-s2.xls-Supple_Table_S3-Unnamed_4
Caption: Supplementary Information

Genes (41): TACR1 LTBP1 AKT3 ITGB5 EP300 EOMES DCAF1 AHI1 RPE65 SLC16A2 CRX NOX4 INS ATG7 ESRRB ATG5 TMBIM6 GPD1 NR3C1 EED HDAC8 MUC4 RNF6 WNT3A ADM SLC25A13 FSHR CTBP1 KMT2D MITF RORA NRG1 NGF ASAH1 PLIN5 IL2 RHO PDCL UBE3A SP3 P2RY2
Column: srep29264-s2.xls-Supple_Table_S3-Unnamed_6
Caption: Supplementary Information

Genes (16): RS1 SLC7A8 RDH12 MAX ACSL6 MMD PPP2R2B MC1R BMF VTN SV2B SMPD1 ADIPOR1 GNGT1 WFS1 ABCG4
Column: srep29264-s2.xls-Supple_Table_S3-Unnamed_9
Caption: Supplementary Information

Genes (72): ATXN1 RHO GTF2B RLBP1 MTTP NEUROD1 RAX TRIB1 CNTF NR2E3 GNB3 NME1 SLC16A2 RPE65 HSD11B1 PRPH2 AIRE SLC22A1 GHRL OBP2B SCD MLXIPL GCG NRL SIX3 ATF6 HAND1 GTF2IRD1 LPL CRX SP4 GUCY2F VSX1 PLG PNPLA2 RXRB ADORA2A SLC22A2 CASZ1 KAT2A THRB FOXA3 PML FGF21 ERF ESRRB FABP2 ABCA1 CREB1 HRAS USF1 DIO3 ATXN7 SERPINF1 USF2 TBP C5 KCNA1 TG NR1D1 GUCY2D NR0B2 OTX2 GCK CPT1C RTN4 ADAM10 PPP3CA AKR1B1 COL18A1 ID3 OPN3
Column: srep29264-s2.xls-Supple_Table_S3-Unnamed_11
Caption: Supplementary Information

Genes (12): SAG RGS9BP RCVRN ICMT CPT1A ATP1A3 TULP1 GRK1 PDE6B RHO SEMA7A KCNB1
Column: srep29264-s2.xls-Supple_Table_S3-Unnamed_14
Caption: Supplementary Information

Genes (125): NOS2 MAPK12 MTF1 PDPK1 HAO1 TRPV4 PSEN1 CCNT1 MAPK11 GNG7 INSR ABCC8 CAMK4 MBD1 SERPINE1 CRTC1 FCER1A EP300 ID1 NDN MYBBP1A CAMKK2 SERTAD2 UBD AURKB SNCB EMD ALG10 FOXL2 PHF21A MED30 HTT MME ADIPOQ ZMPSTE24 ALG5 ALG8 ACOT11 CREBBP SHANK3 MEF2D SMAD6 RHO PRKAG3 GUCY2F KAT2A MGAT5 EPO POU3F2 MOGS PRDM16 IL6 NNMT ALG6 HCAR1 MEP1B CRX RAF1 ZBTB17 KISS1 NCAM1 CPT1C CXCL12 ENPP2 AMH VEGFA MGAT3 PDE3B CEBPB COP1 APCS DTX1 PKNOX1 ACOT13 AIPL1 CDK8 ACKR1 EIF4EBP1 LIN28B KCNJ11 TNFRSF12A ADIPOR1 SOX17 GUCY2D DAG1 IGF1R TP73 EGFR CDK9 IL4R DDOST NRL CRTC3 PLIN5 TAF4B IGF2 PDCL ZNF281 HERC2 MGAT4C ABCB6 TFCP2L1 PRKAA2 MAPK13 GNG13 BDNF ELOVL5 FOXO1 LRP6 MEF2A SIRT6 SAT1 NPPB GPR87 FOXO3 OMA1 ADRB3 RANBP9 SURF1 ABCC9 ZNF746 FAM3B CREB1 FUT8 C1QA
Column: srep29264-s2.xls-Supple_Table_S3-Unnamed_16
Caption: Supplementary Information

Paper: PMC4932533
